Paper: PMC4036648
Source: Rummagene, which extracts columns of genes from supplementary tables. Genes are given as human symbols even where the study used another organism, and not in the table's order.

Column: 1744-8069-10-31.nxml--Gene
Caption: Carlsbad, CA and analyzed using SYBR green PCR following manufacturers protocols. PCR primers (Table **5**)  List of PCR primers used in this studyCHRNA2CHRNA3CHRNA4CHRNA5CHRNA6CHRNA7CHRNA9CHRNB2CHRNB3CHRNB4TRPV1TRPA1GAPDH
Genes (13): CHRNA6 TRPV1 CHRNA9 CHRNB3 CHRNA5 CHRNB4 GAPDH CHRNA4 CHRNA2 CHRNA3 CHRNA7 TRPA1 CHRNB2
